Source: Rummagene, which extracts columns of genes from supplementary tables. Genes are given as human symbols even where the study used another organism, and not in the table's order.

Genes (5): CTNNB1, NFE2L2, ILF3, SMAD4, FGFR1
Column: 41380_2025_Article_3065.nxml-Table_1-Regulatory_targets

Genes (28): CAMSAP3, CCK, TNN, PRSS48, STK11IP, HAPLN1, KRT7, PBXIP1, GPC5, TXNDC11, ARG2, FBXL13, DMXL2, MAFA, NIN, MTFR2, METTL6, ST3GAL5, C20orf204, GLIPR2, PTPRF, VWA5B1, LRRN4CL, C16orf86, ERMAP, ADGRV1, SS18L1, KCNK2
Column: 41380_2025_Article_3065.nxml-Table_3-gene

Genes (27): TXNDC11, C16orf86, PRSS48, NIN, FBXL13, ST3GAL5, TNN, STK11IP, GPC5, PTPRF, KRT7, CCK, KIR2DL1, MAFA, ARG2, HAPLN1, VWA5B1, PBXIP1, ERMAP, LRRN4CL, CAMSAP3, GLIPR2, MTFR2, KCNK2, SS18L1, ADGRV1, DMXL2
Column: 41380_2025_3065_MOESM1_ESM.xlsx-Sheet1-Unnamed_1

Paper: PMC12436190
